Paper: PMC11255127
Gene lists read by software from the paper's tables and supplementary files (Rummagene). Names were converted to human gene symbols, whatever the organism studied; row order is not kept.

Column: 41587_2023_2109_MOESM4_ESM.xlsx-KARRseq_arsenite-vs-control_dif-gene
Genes (534): AARS1, AATF, ABL1, ABO, ACADVL, ACAP3, ACBD6, ACTB, ACTG1, AFDN, AGRN, AHCYL1, AJM1, AKAP8L, ANKRD11, ANKRD36C, ANP32B, ARF1, ARF6, ARGLU1, ARHGAP4, ARHGEF2, ARID1A, ARID1B, ARID3A, ARIH1, ARL6IP4, ATAD3B, ATF4, ATF5, ATP2A2, ATP5F1B, ATP5F1D, ATP5IF1, ATP5MC3, ATP5MF-PTCD1, ATXN2L, AURKAIP1, BBS5, BCAP31, BCL2L2-PABPN1, BCR, BMP2K, BPTF, BRD4, BTF3, BUD23, CAB39, CALR, CANX, CAPN15, CARD9, CAVIN1, CBFA2T3, CBFB, CBS, CBX4, CCDC71L, CCDC85B, CCDC9, CCNL2, CCT8, CDC34, CDC37, CDC42EP1, CDK13, CDV3, CEBPB, CFL1, CFLAR, CHAF1A, CHD2, CHST2, CHTF18, CIRBP, CIZ1, CKB, CLASP2, CLIC1, COL18A1, COMT, COX4I1, CPSF1, CRKL, CSNK1D, CSNK1G2, CTPS1, CYBA, DAPK3, DBN1, DCUN1D5, DDAH2, DDIT4, DDX17, DDX41, DEK, DGCR8, DIAPH1, DNAJB1, DNMT1, DOT1L, DPP7, DUS1L, DVL1, EEF1A1, EEF1G, EEF2, EFHD2, EGR1, EHBP1L1, EIF3A, EIF3B, EIF4A2, EIF4B, EIF4H, ENO1, EP400, EPPK1, ERF, ESYT1, ESYT2, EWSR1, EXOSC6, EZR, FAM117A, FASN, FAU, FBRS, FKBP5, FKBP8, FLNA, FLNC, FOXK1, FSCN1, FTH1, FTL, G0S2, GAB2, GAPDH, GATA1, GATAD2A, GIGYF1, GLUL, GNL1, GOLGA2, GOLGA8A, GOLGA8B, GOLPH3, GOSR1, GRB10, GSE1, GSPT1, GTF2F1, GTPBP2, H1-10, H1-2, H1-4, H1-5, H2AC11, H2AC18, H2AC19, H2AX, H2BC12, H3-3B, H3C14, H3C15, H4C14, H4C15, HAPSTR1, HBA1, HBA2, HBE1, HBG1, HBG2, HCFC1, HDGFL2, HEXIM1, HGS, HIC2, HIP1R, HMGA1, HMGB1, HMGB2, HMGN1, HMGN2, HNRNPA0, HNRNPA1, HNRNPA2B1, HNRNPAB, HNRNPC, HNRNPD, HNRNPH1, HNRNPLL, HNRNPM, HNRNPU, HNRNPUL2, HP1BP3, HSP90AA1, HSP90AB1, HSPA1A, HSPA1B, HSPA5, HSPA8, HSPA9, HSPG2, HUWE1, HYOU1, IARS1, ICAM5, ID1, IER2, IER5, IGF2BP1, IGF2R, INCENP, INPPL1, INTS1, IRAK1, JUN, JUNB, JUND, KARS1, KCNH2, KDM1A, KEL, KHSRP, KMT2B, KMT2C, KRT18, KRT8, LARP1, LDB1, LDLRAD2, LENG8, LMNB2, LMO2, LONP1, LRRC47, LRRC59, LUC7L, LUC7L2, LYL1, LZTR1, MAFG, MAN1A1, MAP4, MAP7D1, MAPK1, MAPK8IP3, MARCKSL1, MAST2, MBD3, MCL1, MCM2, MCM3AP, MCM4, MCM7, MIDEAS, MRFAP1, MRPL41, MRPS25, MSN, MTCL2, MTHFR, MUC6, MXD3, MYC, MYH9, MYO18B, NBEAL2, NBPF1, NBPF12, NDUFV1, NFE2, NFE2L1, NIBAN1, NOC2L, NONO, NOP53, NPIPB13, NPIPB3, NPIPB4, NPIPB5, NPM1, NSUN5, NUCKS1, NUCLEOLIN, NUDT3, NUDT4, NUMA1, NUP210, NUP214, NXF1, OGA, OGFR, OPLAH, OTUD5, P4HB, PABPC1, PABPC1L, PABPN1, PARP1, PAXBP1, PBX2, PCF11, PCNT, PDAP1, PDIA4, PFN1, PGAM5, PGGHG, PHF23, PICALM, PIEZO1, PIM1, PITX1, PKD1, PKMYT1, PKN1, PLCG2, PLEC, PLPPR3, PLXNA1, PNN, POLD1, POLRMT, POM121, POTEE, PPIA, PPIL2, PPM1F, PPM1G, PPP1R10, PPP1R12C, PPP1R14B, PPP1R15A, PPP6R1, PRAME, PRDX1, PRKAR2B, PRKCB, PRRC2A, PRRC2B, PRRC2C, PSMD3, PTBP1, PTCD1, PTMA, PTMS, PTP4A2, PYCR2, R3HDM4, RAB10, RAB11FIP1, RAB24, RABL6, RANBP1, RANBP2, RBM15, RBM33, RCC2, RDH10, RECQL4, RHOT2, RILP, RIPOR3, RNF187, RNF40, RPL10, RPL12, RPL13, RPL13A, RPL14, RPL18, RPL18A, RPL19, RPL23, RPL27A, RPL28, RPL3, RPL31, RPL35, RPL4, RPL41, RPL5, RPL7A, RPL7L1, RPL8, RPL9, RPLP0, RPLP1, RPLP2, RPN1, RPS10, RPS12, RPS15, RPS18, RPS19, RPS2, RPS23, RPS3, RPS3A, RPS6, RPS8, RREB1, RRP1, RTN4, RUVBL2, SAE1, SAMD1, SAPCD2, SCAF1, SCD, SCRIB, SDF2L1, SEC16A, SEC61A1, SERBP1, SERP1, SESN2, SET, SF3A2, SF3B2, SFPQ, SKI, SKP1, SLC1A5, SLC25A3, SLC25A6, SLC37A2, SLC38A10, SLC4A2, SLC6A6, SLC7A5, SMAP2, SMARCA4, SMARCC2, SMCHD1, SMPD4, SND1, SNRNP70, SNX22, SON, SPEN, SPN, SPTA1, SPTBN2, SRF, SRRM2, SRRT, SRSF1, SRSF2, SRSF4, SRSF5, SRSF9, ST3GAL2, STAT5A, STK11, STMN1, SUMO3, SURF6, TAF15, TCF3, TFR2, TGFB1, TLE5, TLK2, TMC6, TMCO1, TMED9, TMEM259, TMPO, TMUB1, TNFAIP2, TNFAIP3, TNNT1, TNRC18, TNRC6A, TOMM40, TONSL, TOP3B, TPM4, TRIM24, TRIM27, TRIM28, TRIM44, TRIM56, TRIP6, TRIR, TRMT112, TSC22D2, TUBA1B, TUBB, TUBB4B, TUFM, TYK2, U2AF2, UBALD2, UBC, UBE2M, UBE2S, UBE3A, UBE3C, UBR3, UBR4, UBR5, UBTF, UNC13D, UNC5B, UQCRB, UQCRH, USP20, USP24, VARS1, VASP, VCX3B, VEGFA, VHL, VIM, WEE1, XPO1, XPOT, YBX1, YDJC, YY1, ZBTB7A, ZC3H18, ZC3H4, ZFC3H1, ZNF316, ZNF598, ZNF609, ZNF768, ZNF787
